Paper: PMC6646920
Gene lists read by software from the paper's tables and supplementary files (Rummagene). Names were converted to human gene symbols, whatever the organism studied; row order is not kept.

Column: main.nxml--Symbol; main.nxml--Outcome
Caption: model computes the occurrence probabilities of the outcomes of the accident scenarios, reported in **Table 5**  Probabilities of accident outcomes at each time stage (C refers to the accident consequences)SafeC1C2C3C4C5C6C7C8
Genes (6): C2, C3, C4A, C5, C6, C7
